Source: Rummagene, which extracts columns of genes from supplementary tables. Genes are given as human symbols even where the study used another organism, and not in the table's order.

Genes (1149): A2M AATF ABCA1 ABCA12 ABCB4 ABCC9 ACOT11 ACOT13 ACTA2 ACTL6A ACVR1 ACVR2B ACVRL1 ADAM9 ADCY3 ADCYAP1 ADIPOQ ADORA2B ADRA1A ADRA1B ADRA1D ADRB3 AFP AGER AGRN AGT AHI1 AHR AKT1 AKT2 ALB ALDH1A2 ALOX12 ALOX15 ALOX5 AMBP AMH ANGPT1 ANGPT2 APC APH1A APOA2 APOE APP AQP1 AQP4 AR AREG ARHGDIG ARNT ARNT2 ARRB1 ARRB2 ARRDC3 ASCL1 ASGR1 ATF1 ATF2 ATF3 ATF4 ATG16L1 ATG7 ATIC ATM ATN1 ATP7A ATP8A2 AURKA AURKB AXIN1 AXL AZGP1 BAG1 BANP BARX2 BATF BAX BCAN BCAR1 BCL2 BCL3 BCL6 BCL6B BDNF BHLHE40 BID BIRC2 BIRC3 BIRC5 BMI1 BMP2 BMP4 BMP6 BMP7 BMPR1B BMPR2 BRAF BRCA1 BRD2 BRD7 BSCL2 BSG BTC BTRC C1QA C3 C5 CACNA1A CAMK2N2 CAMK4 CAMKK2 CAMP CASP1 CASP2 CASP3 CASP4 CASP8 CAT CAV1 CAV3 CBFB CBLC CBX2 CBX5 CBX7 CCAR1 CCL18 CCL2 CCL5 CCN1 CCN2 CCN5 CCNA2 CCND1 CCNI CCNT1 CCR1 CD14 CD24 CD276 CD28 CD300LF CD38 CD40 CD40LG CD44 CD99 CDC42 CDH1 CDH2 CDH5 CDK1 CDK2 CDK4 CDK5 CDK9 CDKN1A CDKN1B CDKN1C CDKN2A CDT1 CEBPA CEBPB CEBPD CERS3 CERS4 CERS5 CGA CHI3L1 CHP1 CHRM1 CHRM2 CHRM3 CHRM4 CHRNA3 CHRNA7 CHUK CIITA CIP2A CKAP4 CKS1B CLCA2 CLDN7 CLEC11A CLOCK CLTC CLU CMTM8 CNR2 CNTF CNTFR COL18A1 COL1A1 COL4A3 COMMD3-BMI1 COP1 COPS8 CR1L CREB1 CREB3 CREBBP CREM CRH CRHR1 CSF1 CSF1R CSF2 CSF3 CSNK2A1 CTBP1 CTCF CTF1 CTNNA1 CTNNAL1 CTNNB1 CTNND1 CTSS CUX1 CX3CL1 CXCL10 CXCL12 CXCL6 CXCL8 CXCR4 CXXC1 CYBB CYLD CYSLTR2 DACH1 DAG1 DAZL DCLK1 DCN DDB2 DDR1 DDX17 DDX5 DEF6 DEPDC1 DESI2 DHX8 DICER1 DIDO1 DKK1 DLX2 DMP1 DMTN DNAJB4 DNASE1L3 DNMT3B DPY30 DRD1 DRD2 DTX1 DUSP1 DUSP5 DUSP6 DYSF E2F1 E2F4 E2F5 E2F6 EBF4 EBI3 EDN1 EDN3 EEF1D EFEMP2 EGF EGFLAM EGFR EGLN1 EGR1 EGR2 EHF EIF2AK2 EIF2AK4 EIF4A1 EIF4E EIF4EBP1 EIF4EBP2 EIF4G2 ELAC2 ELANE ELF3 ELK1 ELK4 EMD ENG ENPP2 EP300 EP400 EPAS1 EPB41 EPCAM EPHB1 EPHB4 EPHX2 EPO ERBB2 ERBB3 ERBB4 ERG ERN1 ERRFI1 ERVW-1 ESR1 ESR2 ESRRA ESRRG ETS1 ETV1 ETV4 ETV5 EXOC3L1 EZH2 EZR F10 F11R F12 F2 F2R F2RL1 F3 F7 FABP4 FADD FANCA FANCC FANCE FANCF FANCG FANCL FANK1 FAS FASLG FAT1 FBN1 FBXO32 FBXW7 FCER1G FCN1 FDCSP FDPS FERD3L FEZF1 FGF1 FGF10 FGF13 FGF16 FGF2 FGF21 FGF3 FGF7 FGF8 FGFR1 FGFR2 FGFR3 FKBP1A FKBP4 FKBPL FLOT2 FMR1 FN1 FOS FOSB FOSL1 FOXA1 FOXC1 FOXC2 FOXD3 FOXL2 FOXM1 FOXO1 FOXO3 FOXO4 FOXP3 FRMD6 FSHB FXYD1 FZD9 GAB1 GADD45A GALNT3 GALNT6 GALP GAS6 GAST GATA1 GATA2 GATA3 GBP2 GCG GDF15 GDF2 GDF9 GFI1 GFRA2 GGN GGT7 GH1 GJA1 GLB1 GLI1 GMNN GNA15 GNAS GNB1 GNB2 GNL3L GNRH1 GPC1 GPER1 GPS2 GPSM3 GRHL2 GRP GSTM1 GSX2 H2AZ1 H4C3 HAND1 HAS2 HAVCR2 HBEGF HCAR1 HDAC1 HDAC2 HDAC3 HDAC4 HDAC5 HES1 HEXIM1 HGF HIC1 HIF1A HLX HMGA1 HMGB1 HMOX1 HNF1B HNF4A HNRNPA2B1 HNRNPAB HNRNPK HOXA5 HOXA7 HOXA9 HOXB13 HOXB5 HOXB7 HOXC8 HOXD10 HOXD3 HRAS HRG HSF1 HSPB8 HTT ICAM1 ICAM3 ICMT ID1 ID3 ID4 IDH1 IDH2 IFNA2 IFNAR1 IFNB1 IFNG IFNGR1 IFNLR1 IGF1 IGF1R IGF2 IGFBP5 IKBKB IKBKG IKZF1 IL10 IL10RA IL11 IL12B IL13 IL15 IL17A IL17B IL17C IL17RA IL18 IL18RAP IL1A IL1B IL1R1 IL1RN IL2 IL20 IL21 IL22 IL26 IL27 IL2RG IL3 IL32 IL36RN IL37 IL4 IL4R IL5 IL6 IL6R IL6ST IL7 ILK IMMT ING3 ING5 INHBA INHBB INS INSIG1 INSR IPMK IQSEC1 IRAK1 IRAK2 IRAK4 IRF1 IRF2 IRF3 IRF4 IRF6 IRF8 IRF9 IRS1 IRS2 ITGA1 ITGA4 ITGA5 ITGA9 ITGAV ITGAX ITGB1 ITGB2 ITGB3 JADE1 JAG1 JAG2 JAK1 JAK2 JDP2 JUN JUNB JUND KAT2B KCNE3 KDM6A KDM8 KEAP1 KISS1 KITLG KLF15 KLF2 KLF4 KLF6 KMT2A KMT2D KRAS KRIT1 KSR2 LAMTOR5 LARGE1 LASP1 LCAT LCK LCOR LDLR LEP LEPR LGALS1 LGALS3 LGR4 LIF LILRB1 LILRB4 LIN28A LIPE LNX2 LOXL2 LOXL3 LPAR1 LPIN1 LPL LRAT LRP1 LRP5 LRRC26 LTB4R2 LUM LY6E LY96 LYL1 LYN MACROH2A1 MAD2L2 MADD MAG MAGED1 MAML1 MAP2K1 MAP2K2 MAP2K3 MAP2K4 MAP2K5 MAP2K6 MAP2K7 MAP3K1 MAP3K14 MAP3K3 MAP3K4 MAP3K7 MAP3K8 MAPK1 MAPK10 MAPK11 MAPK12 MAPK13 MAPK14 MAPK3 MAPK7 MAPK8 MAPK9 MAPKAPK2 MARCO MAX MAZ MC1R MCAM MDM2 MECP2 MED1 MED21 MED7 MEF2D MEFV MELK MEN1 MEOX2 MEP1A MET MGAT3 MIA MIB1 MIF MITF MKI67 MKNK2 MMP12 MMP14 MMP9 MPL MRGPRX1 MRTFA MRTFB MSGN1 MSR1 MSTN MTA1 MTF1 MTOR MTPN MUC1 MUC4 MYBL2 MYBPC1 MYC MYCN MYD88 MYOC MYOD1 MYRF MZF1 NAMPT NANOG NCAM1 NCF1 NCOA2 NCOA3 NCOR1 NCOR2 NCSTN NDRG1 NEDD9 NELFB NET1 NEUROG1 NEUROG3 NF2 NFAT5 NFATC1 NFATC2 NFE2L2 NFKB1 NFKBIA NFKBIB NFKBID NFKBIE NFYA NGF NGFR NHERF1 NKX2-1 NKX2-3 NLRP12 NLRP3 NOD1 NOD2 NOG NOS1 NOS2 NOTCH1 NOTCH3 NOTCH4 NOX4 NPPB NPR1 NR0B2 NR1H3 NR1I2 NR2F1 NR2F2 NR3C1 NR3C2 NR4A1 NRAS NREP NRF1 NRG1 NRG2 NSD2 NTRK1 NUAK2 NUMBL NUPR1 OGA OGG1 OGT OSM OTX2 P2RX4 PAF1 PAK1 PAPPA PARK7 PARP1 PAX2 PAX3 PAX6 PAXIP1 PBRM1 PBX1 PCBP4 PCGF2 PCLAF PCOLCE2 PDCD4 PDE4D PDGFB PDLIM2 PDX1 PELP1 PEX2 PF4 PGF PGR PHF8 PIAS4 PIK3CA PIK3CD PIK3CG PIK3R1 PIM1 PITX2 PKM PLA2G2D PLAG1 PLAGL1 PLAT PLAU PLAUR PLB1 PLCB4 PLCD1 PML PMP22 PNN PNPT1 PODXL POMC PON1 POU2F1 POU2F2 POU5F1 PPARA PPARD PPARG PPID PPIE PPM1A PPP1CA PPP2R2D PPP2R5C PPP3CA PPP5C PPRC1 PRAME PRDM1 PRDM16 PRG3 PRKAA1 PRKAA2 PRKAG3 PRKAR1A PRKCA PRKCB PRKCD PRKCE PRL PRMT1 PROC PROK1 PROK2 PRSS8 PRTN3 PSEN1 PSMB10 PSMB8 PSMB9 PSMD10 PTAFR PTEN PTGER2 PTGES PTGS2 PTH PTHLH PTK2 PTK2B PTMA PTPN11 PTPRJ PTTG1 PTX3 PYCARD RABL6 RAC1 RAC2 RAD9A RAF1 RALA RANBP9 RARA RARB RARG RASSF1 RASSF5 RAX RB1 RBL1 RBM15 RBM5 RBP2 RBPJ RBPJL RC3H1 RECK REL RELA RELB REN RET RFX5 RFXANK RGCC RGMB RGS10 RGS16 RGS2 RHO RHOA RHOB RHOC RHOJ RIPK1 RLIM RND2 RND3 RNF126 RNF20 RNF31 RNF40 RNF41 RNF7 RNGTT ROR1 ROR2 RPS6KA2 RPTOR RRAS2 RTN4 RUNX1 RUNX2 S100A4 S100A6 S100A7 S100A8 S100B S100P S1PR3 SAC3D1 SART1 SATB1 SAV1 SBDS SCARB1 SCD SCUBE3 SCX SDC2 SDCBP SELP SELPLG SEMA3A SEMA7A SERPINA1 SERPINA3 SERPIND1 SERPINE1 SERPINE2 SERPINF1 SFRP1 SFTPA1 SFTPD SIAH2 SIGIRR SIM1 SIM2 SIRT1 SIRT6 SKI SKIL SKP2 SLC39A13 SLC39A6 SLC9A1 SLCO1B3 SLN SMAD1 SMAD2 SMAD3 SMAD4 SMAD5 SMAD7 SMARCA2 SMARCA4 SMARCB1 SMARCD3 SMC3 SMPD2 SNAI1 SNAI2 SNAI3 SND1 SNW1 SOAT1 SOCS3 SOCS6 SOST SOX10 SOX11 SOX2 SOX4 SOX9 SP1 SP2 SP3 SPARC SPDEF SPHK1 SPI1 SPP1 SPTAN1 SQSTM1 SRA1 SRC SREBF1 SREBF2 SRF SRSF1 SRSF2 SSRP1 ST8SIA1 STAT1 STAT3 STAT4 STAT5A STAT6 STING1 STK11 STK40 STRA6 STUB1 SULT1E1 SUPT16H SUZ12 SYK SYVN1 TAB1 TAC1 TAF4 TAF4B TAF6 TAF9 TANK TAS1R3 TASP1 TBK1 TBP TBX1 TBX18 TBX2 TBXT TCF3 TCF4 TCF7 TCF7L1 TCF7L2 TEAD4 TERT TET2 TFAP2A TFAP2C TFAP2D TFAP4 TFEB TFF3 TFRC TGFA TGFB1 TGFB1I1 TGFB2 TGFB3 TGFBI TGFBR1 TGFBR2 TGFBR3 TGIF1 TGM2 THBS1 THPO THSD4 TIAM1 TICAM1 TIMP1 TLE1 TLR1 TLR10 TLR2 TLR3 TLR4 TLR7 TNF TNFAIP3 TNFAIP6 TNFRSF1A TNFRSF1B TNFRSF8 TNFRSF9 TNFSF10 TNFSF11 TNFSF12 TNFSF13B TNFSF9 TOB1 TP53 TP63 TP73 TRADD TRAF2 TRAF6 TREM1 TREM2 TRG TRIB3 TRPM2 TRRAP TSC2 TSC22D1 TSC22D3 TWIST1 TWIST2 TXN TXNIP TYMP UBE2E1 UBE2I UBE3A UBN1 UGDH UHRF2 USP22 UTS2R UXT VDR VEGFA VHL VIM VTN WAC WDR13 WNT1 WNT10B WNT16 WNT3A WNT5A WNT7A WT1 WWC1 XDH XIAP XRCC6 YAP1 YBX1 YBX3 YY1 ZBTB16 ZBTB17 ZBTB33 ZBTB49 ZBTB5 ZBTB7A ZBTB7C ZBTB8A ZFP36 ZFP57 ZNF217 ZNF536 ZNF580
Column: 41598_2017_11366_MOESM4_ESM.xls-MM649_shMITF_Upstream_Regs-Upstream_Regulator
Caption: or functional pathway annotation that would elicit the observed gene expression changes (Supplementary Tables **S3**)  Supplementary Table S3

Genes (1258): A4GALT ABCB4 ABCC8 ABL1 ACKR2 ACKR3 ACVR1 ACVR2A ACVRL1 ADA ADAM15 ADAM17 ADAM19 ADAM8 ADAMTS12 ADCYAP1 ADCYAP1R1 ADIPOQ ADM ADORA2A ADORA2B ADRA1A ADRA1B ADRA1D ADTRP AFAP1L2 AGA AGER AGT AHR AHSG AIF1 AIMP1 AIRE AK1 AKT1 ALB ALDH1A2 ALKBH5 ALOX15 AMBP AMH ANG ANGPT1 ANGPT2 ANKRD42 ANXA2 AP1M1 APBB3 APC APEX1 APOA1 APOA2 APOE APP AQP4 AR AREG ARF6 ARHGAP21 ARL5B ARNT2 ARRB1 ARRB2 ASCL2 ATF2 ATF3 ATF4 ATG16L1 ATG7 ATM ATN1 ATP7B ATP8A2 AURKAIP1 AXL B2M B3GNT2 BACH1 BAG3 BAG4 BAK1 BAX BCL10 BCL2 BCL2A1 BCL2L11 BCL3 BCL6 BCR BDNF BECN1 BGN BHLHE40 BID BIRC2 BIRC3 BIRC5 BMP10 BMP2 BMP4 BMP6 BMP7 BMPR2 BNIP3L BPI BPIFA1 BRAF BRCA1 BRD2 BRD4 BTC BTK BTRC BUD23 C1QA C3 C3AR1 C5 C5AR1 C6 C7 C9 CACNA1A CACNG8 CACTIN CALCA CAMP CARD9 CASP1 CASP3 CASP4 CASP7 CASP8 CAT CAV1 CAV2 CBLC CBX3 CBX4 CBX5 CBX7 CC2D1A CCDC22 CCK CCL11 CCL15 CCL2 CCL21 CCL3 CCL3L3 CCL5 CCN1 CCN2 CCN4 CCND1 CCNE1 CCR2 CCR5 CCR9 CD14 CD163 CD22 CD24 CD27 CD28 CD38 CD40 CD40LG CD44 CD53 CD5L CD70 CD86 CD8A CD99 CDC14A CDC23 CDC27 CDH1 CDK3 CDK4 CDK5 CDK6 CDK9 CDKN1A CDKN1B CDKN2A CEBPA CEBPB CEBPD CEBPE CEBPG CEBPZ CGAS CHFR CHGA CHI3L1 CHP1 CHRNA7 CHUK CIITA CIP2A CITED2 CKS1B CKS2 CLDN7 CLEC11A CLEC6A CLEC7A CLIC4 CLOCK CLU CMKLR1 CNMD CNR1 CNR2 CNTF CNTFR COCH COL17A1 COL18A1 CORT CPEB1 CR1L CREB1 CREB3L4 CREBBP CREM CRH CRHR2 CRIP2 CRKL CRP CSF1 CSF2 CSF3 CSHL1 CSK CST5 CTBP1 CTLA4 CTNNB1 CTSA CTSB CTSC CUZD1 CX3CL1 CX3CR1 CXCL1 CXCL10 CXCL12 CXCL2 CXCL3 CXCL6 CXCL8 CXCR1 CXCR2 CXCR3 CXCR4 CYBA CYBB CYP11B2 CYP1B1 CYP2J2 CYP4F2 DACH1 DCAF1 DCN DDB2 DDIT3 DDT DDX25 DEK DEPTOR DHX9 DIABLO DICER1 DIRAS3 DKK1 DLK1 DLX4 DMAP1 DNAJA3 DNAJB6 DNASE2 DOCK8 DPAGT1 DPP4 DRD2 DSP DTX1 DUSP1 DUSP4 DYSF E2F1 E2F2 E2F3 E2F4 E2F6 E2F8 E4F1 EBF1 ECSIT EDN1 EGF EGFR EGLN1 EGR1 EGR2 EHF EHMT2 EIF2AK1 EIF2AK2 EIF2AK3 EIF2B2 EIF3A EIF4B EIF4E EIF4G1 ELANE ELAVL1 ELK1 ELN ENTPD1 EP300 EP400 EPAS1 EPHB6 EPM2A EPO ERAP1 ERBB2 ERBB3 ERBB4 ERC1 ERG ERN1 ERVW-1 ESR1 ESR2 ESRRG ETS1 ETV6 EZH2 EZR F10 F12 F13A1 F2 F2R F2RL1 F3 F7 FABP4 FABP5 FADD FAM3B FANCC FAS FASLG FASN FAT1 FBXL7 FBXO32 FCER1G FCGR2A FCGR2B FCN1 FFAR2 FGA FGF1 FGF19 FGF2 FGF7 FGF8 FGFR1 FGFR2 FGFR4 FGG FKBP4 FLI1 FLT1 FLT3 FLT4 FN1 FOLR1 FOS FOSL1 FOSL2 FOXA2 FOXJ2 FOXL2 FOXM1 FOXO1 FOXO3 FOXO4 FOXP3 FPR1 FPR2 FRMD6 FZD9 FZR1 GAB1 GABPA GABPB1 GADD45A GALP GAPDH GAS6 GBA1 GBP1 GBX2 GDF2 GDNF GFI1 GFPT1 GFRA2 GH1 GHR GHRL GHSR GIP GJA1 GJB2 GLI1 GNA12 GNA14 GNA15 GNAQ GNB1 GNB2 GPC1 GPD1 GPNMB GPR32 GPR84 GPS2 GPSM3 GPX4 GRAMD4 GRM5 GRN GRP GSK3B GSTM1 HAMP HAS1 HAS2 HBB HCAR2 HDAC1 HDAC2 HDAC3 HDAC4 HERC5 HGF HIF1A HIPK2 HLA-B HLA-DQB1 HLX HMGA1 HMGB1 HMGCR HMGN1 HMGN5 HMOX1 HNF4A HNRNPA1 HNRNPA2B1 HNRNPU HOXB5 HOXB7 HOXD10 HOXD3 HRAS HS6ST1 HS6ST2 HSP90B1 HSPA5 HSPB1 HSPB8 HSPD1 HSPG2 HTR7 ICAM1 ID1 ID2 ID3 IER3 IFI16 IFIH1 IFIT1 IFIT2 IFNA10 IFNA14 IFNA16 IFNA17 IFNA2 IFNA21 IFNA4 IFNA5 IFNA6 IFNA7 IFNA8 IFNAR1 IFNB1 IFNE IFNG IFNGR1 IFNK IFNL1 IFNLR1 IGF1 IGF1R IGF2 IGF2BP1 IGFBP1 IGFBP3 IHH IKBKB IKBKE IKBKG IL10 IL10RA IL11 IL12A IL12B IL13 IL15 IL16 IL17A IL17C IL17F IL17RA IL18 IL18BP IL18RAP IL19 IL1A IL1B IL1R1 IL1R2 IL1RN IL2 IL21 IL22 IL22RA1 IL23A IL24 IL26 IL27 IL27RA IL3 IL31 IL32 IL33 IL36A IL36B IL36G IL36RN IL37 IL4 IL5 IL6 IL6R IL7 ING4 INHBA INS INSIG1 INSR IRAK1 IRAK2 IRAK3 IRAK4 IRF1 IRF2 IRF3 IRF4 IRF5 IRF6 IRF7 IRF8 IRF9 IRS1 ISL1 ITGA1 ITGA2 ITGA6 ITGAM ITGAX ITGB1 ITGB2 ITGB3 ITGB4 ITK IVNS1ABP JAG2 JAK1 JAK2 JUN JUNB JUND KAT5 KCNMA1 KDM1A KDM2B KDM5B KDM6B KEAP1 KIT KITLG KL KLF13 KLF2 KLF4 KLF6 KLK4 KLK5 KMT2D KNG1 KRAS KRIT1 KRT14 KRT15 KRT17 KSR2 LAMA3 LAT2 LATS2 LBP LCN2 LDLR LECT2 LEP LEPR LGALS1 LGALS4 LGR4 LGR5 LIF LILRA2 LILRB3 LILRB4 LIMA1 LIPG LITAF LMNB1 LMTK3 LPA LPAR1 LPAR2 LPAR3 LPIN2 LPL LRRC26 LRRC4C LRRC8C LTA LTB LTB4R2 LTBP4 LTBR LTF LUM LY6E LY96 LYN MACROH2A1 MAFB MALT1 MAP2K1 MAP2K2 MAP2K3 MAP2K4 MAP2K6 MAP2K7 MAP3K1 MAP3K10 MAP3K11 MAP3K14 MAP3K3 MAP3K7 MAP3K8 MAP4K1 MAPK1 MAPK10 MAPK13 MAPK14 MAPK3 MAPK7 MAPK8 MAPK9 MAPKAPK2 MAPT MARCO MARK2 MAVS MAX MBTD1 MCM2 MCM3 MCM4 MCM7 MDM2 MED1 MED25 MED30 MED6 MEFV MEOX2 MEP1A MET MIF MITF MKNK1 MLST8 MMP12 MMP14 MMP2 MMP8 MMP9 MOG MRC1 MRTFA MRTFB MSC MSR1 MST1 MSTN MTA3 MTDH MTM1 MTOR MTPN MUC1 MUC16 MUC2 MXD1 MYB MYBL2 MYBPC1 MYC MYCN MYD88 MYOC NACC1 NAMPT NCF4 NCOA2 NCOA3 NCOA6 NCOR2 NDFIP1 NDRG1 NDUFA13 NEDD9 NEK2 NEK6 NEK7 NELFB NFATC2 NFE2L2 NFKB1 NFKB2 NFKBIA NFKBIB NFKBIE NFKBIZ NFYA NFYB NGF NKX2-3 NLRC4 NLRC5 NLRP12 NLRP3 NLRX1 NMNAT1 NOD1 NOD2 NOS2 NOTCH1 NOTCH3 NOX4 NPC1 NPM1 NQO1 NR1H2 NR1H3 NR1H4 NR1I2 NR2F2 NR3C1 NR3C2 NRAS NRIP1 NSD2 NT5E NTN1 NTRK2 NUMB NUPR1 OGA OGG1 OLR1 ONECUT1 OPN4 ORC1 ORC2 ORC3 ORC4 ORMDL3 OSBP OSM OSMR P2RX7 PADI2 PAF1 PAK1 PARG PARK7 PARP1 PARP9 PAX3 PAX4 PBRM1 PCOLCE2 PDCD1 PDCD4 PDGFB PDGFD PDLIM2 PDPK1 PDX1 PEBP1 PECAM1 PELI1 PELI2 PF4 PGF PGR PHB1 PHF8 PHLPP1 PI3 PIAS4 PIK3CD PIK3R1 PIK3R2 PILRA PILRB PIM1 PIP5K1B PLA2G2A PLA2G2D PLA2G4A PLA2G5 PLA2G6 PLAAT4 PLAT PLAU PLCG2 PLG PLK1 PLK2 PLK4 PLTP PLXND1 PML PNPT1 POLDIP2 POLR2A PON1 POU2F1 POU5F1 PPARA PPARG PPIE PPIF PPM1L PPP1R15A PPP1R3A PPP1R3G PPP1R9B PPP2R5C PPRC1 PRDM1 PRF1 PRG3 PRKAA1 PRKAA2 PRKAG3 PRKCA PRKCD PRKCE PRKCI PRKCQ PRKCZ PRKRA PRL PRLH PROC PROK2 PROS1 PRPF4 PRR13 PRSS8 PRTN3 PSEN1 PSMB10 PSMB8 PSMB9 PSMD10 PTAFR PTBP1 PTEN PTGDS PTGER1 PTGER2 PTGER4 PTGIR PTGS1 PTGS2 PTH PTHLH PTK2 PTPN1 PTPN11 PTPN13 PTPN22 PTPN6 PTPRJ PTTG1 PTX3 PYCARD RAB22A RAB27A RABGEF1 RABL6 RAC1 RAC2 RACK1 RAF1 RAG2 RALBP1 RAMP1 RARA RARB RARG RARRES2 RASGRP4 RASSF1 RB1 RBL1 RBL2 RBM3 RBM5 RBM8A RBPJ RBX1 RC3H1 RCAN1 RCE1 REL RELA RELB RET RFXANK RFXAP RGL1 RGS10 RGS2 RHO RHOA RIGI RIPK1 RIPK2 RIPK3 RLN2 RNASE1 RNF216 RNF31 RNGTT ROCK2 RORA RORC RPS3 RPS6KB2 RPSA RRAS RRP1B RTKN RUNX2 RUVBL1 RXRA S100A10 S100A6 S100A7 S100A8 S100A9 S1PR3 SAA1 SAC3D1 SAMSN1 SARM1 SASH1 SCARB1 SCD SCGN SCX SDC1 SELE SELENOS SELL SELP SELPLG SEMA7A SENP6 SERPINA1 SERPINB2 SERPIND1 SERPINE1 SERPINE2 SERPINF1 SETX SFTPA1 SFTPD SH3KBP1 SHH SHOX SIGIRR SIGLEC10 SIM1 SIN3B SIRPA SIRT1 SIRT6 SIX5 SLC25A13 SLC25A4 SLC9A1 SLPI SMAD1 SMAD3 SMAD4 SMAD5 SMAD7 SMARCA4 SMARCB1 SMARCD1 SMARCD3 SMOC2 SMPD1 SMPD2 SNAI1 SND1 SOAT1 SOCS1 SOCS3 SOD1 SOX11 SOX2 SOX4 SP1 SP3 SPARC SPDEF SPHK1 SPI1 SPP1 SPRY1 SPRY2 SQSTM1 SRC SRD5A1 SREBF1 SRF SRPK1 SRRM1 SRSF1 SRSF2 ST14 STAT1 STAT2 STAT3 STAT4 STAT5A STAT5B STAT6 STING1 STK40 STUB1 STX11 SUMO2 SUMO3 SUPT5H SUV39H1 SUZ12 SYK SYVN1 TAB1 TAC1 TAC4 TACR1 TAF4 TAF6 TAF9 TANK TARDBP TASP1 TBC1D23 TBK1 TBX2 TBX5 TBXT TCF3 TCHP TEAD2 TEK TERT TFAP2A TFAP2C TFAP4 TFEB TFRC TGFA TGFB1 TGFB3 TGFBR2 TGIF1 TGM2 THBD THBS1 THBS4 THPO THRA THRB TICAM1 TICAM2 TIMP1 TIPE2 TIRAP TLL1 TLR1 TLR10 TLR2 TLR3 TLR4 TLR5 TLR6 TLR7 TLR8 TLR9 TMED10 TMEM9B TNC TNF TNFAIP2 TNFAIP3 TNFAIP8 TNFRSF10B TNFRSF12A TNFRSF18 TNFRSF1A TNFRSF1B TNFRSF4 TNFRSF9 TNFSF10 TNFSF11 TNFSF12 TNFSF13 TNFSF14 TNFSF15 TNFSF9 TNIP3 TNK1 TONSL TP53 TP63 TP73 TPM3 TPSD1 TPST1 TRADD TRAF1 TRAF2 TRAF3 TRAF3IP2 TRAF6 TRAPPC9 TREM1 TREM2 TREX1 TRG TRIB3 TRIM13 TRIM21 TRIM24 TRIM38 TRIM63 TRPA1 TRPM2 TRPV4 TRRAP TSC1 TSC22D1 TSC22D3 TUBB3 TUT4 TWIST1 TWIST2 TWSG1 TXN TXNDC2 TXNIP TYMP TYRO3 TYROBP UBN1 UCN UCP2 UNC5B UPF1 USP18 VEGFA VGLL3 VHL VIP VIPR1 VTN WLS WNT1 WNT2 WNT3A WNT5A WSB1 WT1 WWOX WWP2 XBP1 XIAP XRN2 YAP1 YBX1 YWHAE YY1 ZBP1 ZBTB16 ZC3HAV1 ZFP36 ZNF202 ZNF300 ZNF410 ZNF580 ZNF613
Column: 41598_2017_11366_MOESM4_ESM.xls-HT144_shMITF_Upstream_Regs-Upstream_Regulator
Caption: or functional pathway annotation that would elicit the observed gene expression changes (Supplementary Tables **S3**)  Supplementary Table S3

Genes (780): ABCA1 ABCB4 ABL1 ABL2 ACE2 ACKR2 ACO1 ACOX1 ADA ADAM15 ADIPOQ ADM ADORA2A ADRA1A ADRA1B ADRA1D ADRB2 AEBP1 AGER AGT AGTR1 AHR AIF1 AIFM1 AKIRIN2 AKT1 ALB ALOX12 ALOX15 ANGPT1 ANGPT2 ANXA2 APC APOA1 APOE APP AQP1 AR AREG ARHGDIG ARNT ARNT2 ARRB2 ARSA ATF2 ATF4 ATF6B ATG12 ATG16L1 ATM ATN1 ATP7A AVP BACH1 BAG1 BAK1 BAX BCAR1 BCL11A BCL2 BCL6 BCR BDKRB2 BDNF BECN1 BGN BHLHE41 BMI1 BMP2 BMP6 BMP7 BMPR2 BNIP3L BPI BRAF BRCA1 BRD2 BSG BTNL2 C1QA C3 C5 CA9 CACNA1A CACNA1C CALR CAT CAV1 CBX4 CBX5 CCL15 CCL5 CCN1 CCN2 CCN5 CCND1 CCNE1 CCNK CD24 CD28 CD2AP CD38 CD40 CD40LG CDC20 CDC27 CDCA7L CDH4 CDK11B CDK12 CDK2 CDK4 CDK5 CDK6 CDK9 CDKN1A CDKN2A CEBPA CEBPB CGA CHADL CHI3L1 CHRM4 CHUK CITED2 CKS2 CLDN7 CLU CNR1 COL18A1 COL1A1 COL4A3 COL6A1 COMMD1 CR1L CRADD CREB1 CREB3L1 CREBBP CREM CSE1L CSF1 CSF2 CTNNAL1 CTNNB1 CTSK CUL3 CUL4B CXCL12 CXCR3 CXCR4 CYB5R4 CYBA CYP11B2 CYP1A1 DAB1 DACH1 DAXX DCN DDIT3 DICER1 DIDO1 DLK1 DLL3 DLX4 DNAH8 DNMT3L DRD2 DTX1 DUSP4 DYRK1A DYSF E2F1 E2F2 E2F4 E2F5 E2F7 E2F8 ECSIT EDEM1 EDN1 EGF EGFR EGLN1 EGLN3 EGR1 EHF EIF2AK3 EIF2AK4 EIF4E EIF4G1 ELAVL1 ELF3 ELK1 ELK4 EMD ENG EP300 EP400 EPAS1 EPHB4 EPHB6 EPHX2 EPM2A EPO ERBB2 ERBB3 ERBB4 EREG ERG ERN2 ESR1 ESR2 ESRRA ESRRG ETS1 ETS2 ETV1 ETV3 ETV4 ETV5 ETV6 EZH2 F10 F2 F2R F3 F7 FABP4 FABP5 FADD FANCC FAS FASLG FASN FAT1 FBLN2 FBN1 FBXO32 FCGR2A FGF1 FGF2 FGF8 FGFR1 FGFR4 FHIT FLI1 FLT1 FN1 FOS FOSL1 FOXD3 FOXL2 FOXM1 FOXO1 FOXO3 FOXO4 FOXP3 FST FSTL1 FTH1 FURIN FUT4 FUT8 G6PC1 GAB1 GABPA GABPB1 GADD45A GAPDH GAST GATA4 GDF15 GDF2 GDF9 GFI1 GH1 GJA1 GLI1 GLP1R GMNN GNA11 GNA15 GNRH1 GPC1 GPR132 GPR68 GPX4 GRN GSK3B GSTA4 H1-6 H6PD HAND1 HAS1 HBB HBEGF HCAR2 HDAC1 HDAC2 HDAC3 HDAC4 HGF HIF1A HIF3A HLA-B HLX HMGA1 HMGB1 HNF1B HNF4A HNRNPA2B1 HNRNPAB HNRNPU HOXA10 HOXA11 HOXA9 HOXB5 HOXC8 HPSE HRAS HSD11B1 HSF1 HSPA5 HSPB3 HSPB6 HSPB8 HSPG2 HTT HYAL1 ID1 ID2 ID3 IDH2 IFI16 IFIH1 IFNA2 IFNAR1 IFNAR2 IFNB1 IFNG IFNL1 IFNLR1 IGF1 IGF1R IGF2 IGF2BP1 IGFBP7 IKBKB IKBKG IL10 IL10RA IL13 IL15 IL17A IL17F IL17RA IL18 IL19 IL1A IL1B IL1R1 IL1RN IL2 IL24 IL26 IL3 IL31 IL36R IL4 IL5 IL6 IL6R INS INSR IRAK4 IRF1 IRF3 IRF4 IRF5 IRF6 IRF7 IRF9 IRS1 ITGA3 ITGAV ITGB1 ITGB3 ITGB4 JAG1 JAG2 JUN JUNB KCNK2 KDM4C KDM5B KISS1 KITLG KLF2 KLF4 KLF5 KLK4 KLK5 KMT2D KRAS KRIT1 KRT5 LAMA4 LAMP2 LCN2 LDLR LEF1 LEP LEPR LGALS1 LGALS3 LGALS3BP LHX1 LIF LIPG LMNA LNX2 LPAR2 LSM1 LTA LY6E MACROH2A1 MAFF MAFG MAFK MALT1 MAML1 MAP2K1 MAP2K2 MAP2K3 MAP2K4 MAP3K7 MAPK1 MAPK10 MAPK11 MAPK14 MAPK3 MAPK8 MAPT MAX MB MBD2 MECP2 MED1 MEOX2 MET MIF MITF MMP1 MMP14 MNT MPZ MRTFA MSC MSGN1 MSI1 MSLN MSTN MTF1 MTM1 MTOR MTPN MUC2 MXD1 MYB MYBL1 MYBL2 MYC MYCN MYD88 MYOC NAMPT NCOA3 NCOR1 NDRG1 NEDD9 NEK7 NELFB NEU3 NEUROG1 NFE2L2 NFKB1 NFKBIA NFKBIE NFYA NFYB NFYC NGF NKX2-3 NKX3-1 NLN NLRP3 NOD2 NOS2 NOS3 NOTCH1 NOX4 NPC1 NPC2 NPM1 NR1D1 NR1I2 NR3C1 NR5A2 NRAS NRF1 NRG1 NRG2 NSD1 NUCB2 NUMB NUPR1 OBSCN OCLN OGA OLR1 OSM P2RX7 P4HTM PAPPA PARG PARK7 PARP1 PARP9 PATZ1 PAX3 PAX7 PBX2 PCGF2 PDCD4 PDGFB PDGFD PDK1 PDLIM2 PDX1 PFKFB3 PGF PGR PIK3R1 PIM1 PINK1 PKNOX1 PLA2G2A PLA2G2D PLA2G5 PLAA PLAU PLCG2 PLG PLN PLP1 PMP22 PON1 POU5F1 PPARA PPARG PPARGC1A PPARGC1B PPP1R14B PPP1R15A PPRC1 PRAG1 PRDM1 PRDX2 PRKAA1 PRKAA2 PRKAG3 PRKCA PRKCB PRKCD PRKCE PRKCZ PRL PROK2 PSEN1 PTAFR PTEN PTGER1 PTGER2 PTGER4 PTGES3 PTGS2 PTH PTH1R PTHLH PTK2 PYCARD RABL6 RAC1 RACK1 RAF1 RALBP1 RAPGEF1 RARA RARB RARG RASSF1 RB1 RBL1 RBL2 RBM5 RBPJ RBX1 RELA RET RETN RETNLB RFXANK RHO RHOA RHOB RICTOR RIGI RIPK2 RLN2 ROR2 RPS6KA5 RPSA RRP1B RSPO3 RTN4 RUNX1 RUNX2 S100A10 S100A4 S100A6 S1PR3 SATB2 SBDS SCARB1 SDC1 SELENOS SEMA3F SEMA7A SENP6 SERPINA1 SERPINB7 SERPIND1 SERPINE1 SERPINF1 SET SFTPA2 SHH SHOX SIM1 SIM2 SIN3A SIN3B SIRT1 SKI SKIL SKP2 SLC13A1 SLC37A4 SLC4A1 SLC51A SLPI SMAD3 SMAD4 SMAD7 SMARCA4 SMARCB1 SNAI1 SNAI2 SND1 SOD1 SOD2 SOX1 SOX11 SOX3 SOX4 SP1 SP100 SP3 SPARC SPDEF SPI1 SPP1 SRC SREBF1 SRSF1 SRSF5 STAT1 STAT3 STAT4 STAT5A STAT5B STAT6 STK11 STUB1 SUMO2 SUMO3 SUZ12 SYNJ2BP SYVN1 TAP1 TBX2 TCF3 TCOF1 TERT TFAP2A TFAP2B TFAP2C TFAP4 TFCP2 TFEC TFRC TGFB1 TGFB2 TGFB3 TGFBR2 THBS1 THBS2 THBS4 TIA1 TIMP2 TMSB4X TNC TNF TNFAIP8 TNFRSF11B TNFRSF18 TNFRSF1A TNFRSF1B TNFSF10 TNFSF11 TNFSF12 TOB1 TP53 TP63 TP73 TPM3 TRADD TREM1 TRG TRIB3 TRIM24 TRIM63 TSC2 TSC22D3 TWIST1 TXN TXNIP TYROBP UCP2 UPF2 USE1 USF1 UTS2R VAMP8 VAV3 VCAN VEGFA VHL VRK1 VTN WDR5 WFS1 WNT3A WNT5A WT1 WWOX WWTR1 XBP1 XDH XIAP XPC YAP1 YBX1 YWHAQ YWHAZ YY1 ZBTB16 ZBTB33 ZFP57
Column: 41598_2017_11366_MOESM4_ESM.xls-MM455_shMITF_Upstream_Regs-Upstream_Regulator
Caption: or functional pathway annotation that would elicit the observed gene expression changes (Supplementary Tables **S3**)  Supplementary Table S3

Genes (14): ADGRG1 ARCN1 C18orf21 CEACAM1 COASY EEF1A2 HPCAL1 MOCS1 NFIC RPS6KA2 SLC16A3 SUMF2 TELO2 VPS26A
Column: 41598_2017_11366_MOESM3_ESM.xls-A02_shBRN2_UP_AND_DOWN-Symbol
Caption: MITF and BRN2 transcriptional control were differentially expressed in individual cell lines (Supplementary Tables S1–**S2**)  Supplementary Table S2

Genes (13): ADGRG1 ARCN1 CEACAM1 COASY EEF1A2 HPCAL1 MOCS1 NFIC RPS6KA2 SLC16A3 SUMF2 TELO2 VPS26A
Column: 41598_2017_11366_MOESM3_ESM.xls-A02_shBRN2_UP_AND_DOWN-ILMN_Gene
Caption: MITF and BRN2 transcriptional control were differentially expressed in individual cell lines (Supplementary Tables S1–**S2**)  Supplementary Table S2

Genes (55): AHNAK BAZ1A BIRC2 C19orf12 CAPN3 CASP1 CEP350 CNKSR3 COASY COTL1 CPVL CYBRD1 FAT1 FBXO32 FCRLA FRMD6 GCSAML HPDL IER3 IFI27 IFI6 IFITM1 ISG15 KRTAP19-1 LRATD2 MAP7D1 MOB4 MT2A MYCBP2 NFIC NOX4 NUP160 OAS2 PKM PLAUR PLSCR1 PRRC2C PSG4 SDSL SFRP1 SHISA2 SLC12A2 SLC24A5 SLC50A1 SPOP SPRY4 SUMF2 TGFBR2 TGFBR3 TIMP3 TMTC3 TNFRSF21 TSPYL1 USP38 YWHAE
Column: 41598_2017_11366_MOESM3_ESM.xls-MM649_shBRN2_UP_AND_DOWN-Symbol
Caption: MITF and BRN2 transcriptional control were differentially expressed in individual cell lines (Supplementary Tables S1–**S2**)  Supplementary Table S2

Genes (53): AHNAK BAZ1A BIRC2 CAPN3 CASP1 CEP350 CNKSR3 COASY COTL1 CPVL CYBRD1 FAT1 FBXO32 FCRLA FRMD6 HPDL IER3 IFI27 IFI6 IFITM1 ISG15 KRTAP19-1 LRATD2 MAP7D1 MOB4 MT2A MYCBP2 NFIC NOX4 NUP160 OAS2 PKM PLAUR PLSCR1 PRRC2C PSG4 SDSL SFRP1 SHISA2 SLC12A2 SLC24A5 SLC50A1 SPOP SPRY4 SUMF2 TGFBR2 TGFBR3 TIMP3 TMTC3 TNFRSF21 TSPYL1 USP38 YWHAE
Column: 41598_2017_11366_MOESM3_ESM.xls-MM649_shBRN2_UP_AND_DOWN-ILMN_Gene
Caption: MITF and BRN2 transcriptional control were differentially expressed in individual cell lines (Supplementary Tables S1–**S2**)  Supplementary Table S2

Genes (239): A2M ABHD17C ACAT2 ADARB1 ADRB2 ALDH3B1 ALKBH5 ANKRD1 ANKS1A APOBEC3G APOD ARHGEF3 ARHGEF6 ARID5B ART3 ATP13A1 ATP6V0B ATPAF1 BACE2 BCHE BIRC3 BRIX1 BSCL2 BTBD2 BTBD3 C1R C1RL C3orf52 CACNB3 CADM4 CARD10 CCL5 CCN1 CD55 CD59 CD68 CD99L2 CDC25A CDC42EP5 CDH19 CDKN1A CEBPD CEMIP CHM CHN1 COASY COL8A1 CORO1B CPA4 CPXM2 CTSC CTSZ CUEDC1 CYBRD1 DHRS1 DLX1 DNAJB6 DNASE1L1 EBF3 EIF5 EML3 ENPP2 ERBB3 ERO1B ESYT2 EVI5L EXTL1 FABP7 FAM120B FAM20A FAM20C FAM234A FAM3C FLNB FLOT2 FNBP1 FST FUCA1 GABARAP GADD45A GAS7 GBP2 GMPR2 GNG7 GPNMB GPR162 GPR37 H2AC18 H2BC12 H2BC21 H2BC5 HAPLN1 HBEGF HDHD2 HLA-DMA HLA-DMB HLA-DOA HLA-DPB1 HLA-DQA1 HMGCS1 HPCAL1 HTRA1 IFFO2 IFIT1 IFIT2 IFITM1 IFRD1 IFT38 IGFBP3 IGFBP5 IGSF3 IKBIP IL11RA IL15 IRF2BPL IRF9 ISG15 JUND KAT2B KIRREL1 KLF2 KLF9 LAMA4 LAPTM5 LMBR1 LMNA LOXL3 LYPD1 MATN2 MC1R MGP MIA MIS18A MRPS5 MSMO1 MTF2 MVP MXD4 NCALD NCOA7 NDRG1 NEUROG2 NFIC NGRN NIPAL3 NPTX1 NR4A2 NRBP2 OASL OLFML2A ORC6 PAWR PCOLCE PLAAT4 PLAT PLAUR PLSCR4 POU3F2 PREP PRICKLE2 PRKAG2 PRKD1 PRSS33 PTGES PTGS2 PTPN11 PYROXD2 QPRT RAC1 RCAN1 RDH10 REEP6 RGL1 RHBDF1 RHOB RNF150 ROPN1 ROPN1B RPL14 S100A4 SCRG1 SDC2 SEMA3B SERPINA3 SGK1 SHC1 SHMT1 SIDT2 SKP2 SLC18B1 SLC35F1 SLIT2 SLITRK5 SMAGP SNAI2 SOCS2 SOX10 SPARC SPP1 SQLE ST6GAL1 ST6GALNAC2 ST8SIA5 STARD13 SUMF2 SYNM TBX2 TCF12 TCN1 TENT5A TESK2 TEX30 TF TFPI THBS3 TIMM8A TM4SF18 TM9SF4 TMEM100 TMEM175 TMX4 TNFRSF19 TPMT TRIB2 TRIM4 TRIM8 TRIM9 TSPAN13 UBAP2L UCK2 VPS26A WARS1 XBP1 XPR1 YPEL2 ZCCHC17 ZNF322 ZNF689 ZSWIM8
Column: 41598_2017_11366_MOESM3_ESM.xls-HT144_shBRN2_UP_AND_DOWN-Symbol
Caption: MITF and BRN2 transcriptional control were differentially expressed in individual cell lines (Supplementary Tables S1–**S2**)  Supplementary Table S2

Paper: PMC5589904 (part 3 of 4)
